Gene lists read by software from the paper's tables and supplementary files (Rummagene). Names were converted to human gene symbols, whatever the organism studied; row order is not kept.

Genes (10): CDH1, DACT1, DKK1, DKK2, DKK3, DKK4, FRZB, PYGO2, SFRP1, SFRP2
Column: gkr213.nxml--Gene_symbol
Caption: a significant improvement of the measurement accuracy and a substantial decrease of relative error (**Table 2**)  Comparison of PCR-bias correction results using two types of regression curvesRawCDH1DACT1DKK1DKK2DKK3DKK4PYGO2SFRP1SFRP2SFRP3

Paper: PMC3113592
